Paper: PMC13540888
Gene lists read by software from the paper's tables and supplementary files (Rummagene). Names were converted to human gene symbols, whatever the organism studied; row order is not kept.

Column: 41065_2026_699_MOESM2_ESM.xlsx-Supplementary_Table_S1-TableS1_Primers_for_reverse_transcription_quantitative_polymerase_chain_reaction
Genes (7): ATP8A2 GAPDH LCK MOGAT3 PLA2G10 PLA2G2A PLA2G2F
